Paper: PMC5876316
Gene lists read by software from the paper's tables and supplementary files (Rummagene). Names were converted to human gene symbols, whatever the organism studied; row order is not kept.

Column: fpsyg-09-00389.nxml--Category
Caption: the presence of the conditional behavior prospectively and activates it retrospectively, contained the category C**5**  Polar coordinate analysis results for the relationship between the focal category (Alonso/J14) and technical actionsC1C12C2C23C24C3C4C5
Genes (5): C2 C3 C4A C5 NUCLEOLIN
